Paper: PMC8806547
Gene lists read by software from the paper's tables and supplementary files (Rummagene). Names were converted to human gene symbols, whatever the organism studied; row order is not kept.

Column: KBIE_12_1964193.nxml--Gene
Caption: kinase 3ʹ-phosphatase (PNKP)-like factor (APLF) were the five most significantly interacting genes with XRCC4/5/6 (**Table 5**)  The five most significant genes interacting with XRCC4/5/6LIG4PRKDCBANF1NHEJ1APLF
Genes (5): APLF BANF1 LIG4 NHEJ1 PRKDC

Column: KBIE_12_1964193.nxml--Parameter
Genes (7): HR XRCC1 XRCC2 XRCC3 XRCC4 XRCC5 XRCC6
